Paper: PMC9624382
Source: Rummagene, which extracts columns of genes from supplementary tables. Genes are given as human symbols even where the study used another organism, and not in the table's order.

Column: fonc-12-871786.nxml--IRG1
Caption: 26 immune-related gene pairs comprising 43 immune-related genes were selected in the model ( **Table 1**)  Prognostic model based on immune-related gene pairsIGF2RCRABP2NEDD4TLR7PLXNB3PLXNB1CCR1IGLV6-57HMOX1CD3DIL27RAPTK2|IL18ITGALC3AR1BTCSCG2NPR3ZAP70SEMA6C
Genes (20): ACVRL1 APOBEC3G CCL8 CD74 CIITA CXCL14 HSPA2 IGF1R MICA MSR1 PPARG RAC2 RELB RFXAP S100B SEMA3B TAPBPL TRIM5 TYK2 VAV1

Column: fonc-12-871786.nxml--IRG2
Genes (18): BTC C3AR1 CCR1 CD3D CRABP2 HMOX1 IGF2R IL27RA ITGAL NEDD4 NPR3 PLXNB1 PLXNB3 PTK2 SCG2 SEMA6C TLR7 ZAP70
